Paper: PMC11004021
Gene lists read by software from the paper's tables and supplementary files (Rummagene). Names were converted to human gene symbols, whatever the organism studied; row order is not kept.

Column: 41467_2024_47316_MOESM5_ESM.csv--cluster
Genes (11): BBS9 C12orf57 C2 C3 C4A C5 C6 C7 C9 PLAC8 SUPT20H
